Source: Rummagene, which extracts columns of genes from supplementary tables. Genes are given as human symbols even where the study used another organism, and not in the table's order.

Genes (117): CNOT9, DAZL, DDX17, DDX21, DDX23, DDX24, DDX27, DDX3X, DDX46, DDX5, DDX50, DDX6, DEK, DHX29, DKC1, EEF1G, EEF2, EFTUD2, EIF1, EIF3D, EIF3J, EIF4A1, EIF4A2, EIF4A3, EIF4B, EIF4E, EIF4G1, EIF4G2, EIF4H, EIF5, EIF5B, EIF6, ETF1, FUS, FXR1, GNL2, GNL3, GNL3L, GTPBP4, HNRNPA3, HNRNPC, HNRNPD, HNRNPF, HNRNPH1, HNRNPK, HNRNPM, HNRNPU, HNRNPUL1, IGF2BP1, IGF2BP3, ILF3, LARP1, LARP4, LARP4B, LARP7, LIN28A, LSM4, MTREX, NAT10, NMD3, NUCLEOLIN, PA2G4, PABPC1, PABPC4, PAIP2B, PCBP1, PCBP2, PES1, POLR2H, PRPF31, PTBP1, PUF60, RACK1, RBM10, RBM17, RBM28, RBM34, RBM4, RBM5, RPL11, RPL13A, RPL18, RPL22, RPL26, RPL38, RPL5, RPS15, RPS19, RPS2, RPS20, RPS27, RPS6, RPSA, SAP18, SF3B2, SF3B3, SNRNP40, SNRNP70, SNRPD1, SNRPE, SRRM1, SRSF1, SRSF11, SRSF3, SRSF5, SSB, TARBP2, TRA2B, TRIM71, TRMT1L, U2AF1, U2AF2, YBX1, YBX3, YTHDF1, YTHDF2, YTHDF3
Column: 41467_2026_77614_MOESM3_ESM.xlsx-Primers-Name

Genes (109): CNOT9, DAZL, DDX17, DDX21, DDX23, DDX24, DDX27, DDX3X, DDX46, DDX5, DDX50, DDX6, DHX29, DKC1, EEF1G, EEF2, EFTUD2, EIF1, EIF3D, EIF4A1, EIF4A2, EIF4A3, EIF4B, EIF4E, EIF4G1, EIF4G2, EIF4H, EIF5, EIF5B, EIF6, ETF1, FUS, FXR1, GNL2, GNL3, GNL3L, GTPBP4, HNRNPA3, HNRNPC, HNRNPD, HNRNPF, HNRNPH1, HNRNPK, HNRNPM, HNRNPU, HNRNPUL1, IGF2BP1, IGF2BP3, ILF3, LARP1, LARP4, LARP4B, LARP7, LIN28A, MTREX, NAT10, NMD3, NUCLEOLIN, PA2G4, PABPC1, PABPC4, PCBP1, PCBP2, PES1, PRPF31, PTBP1, PUF60, RACK1, RBM10, RBM17, RBM28, RBM34, RBM4, RBM5, RPL11, RPL13A, RPL18, RPL22, RPL26, RPL38, RPL5, RPS15, RPS19, RPS2, RPS20, RPS27, RPS6, RPSA, SF3B2, SF3B3, SNRNP40, SNRNP70, SNRPE, SRRM1, SRSF1, SRSF11, SRSF3, SRSF5, SSB, TARBP2, TRIM71, TRMT1L, U2AF1, U2AF2, YBX1, YBX3, YTHDF1, YTHDF2, YTHDF3
Column: 41467_2026_77614_MOESM4_ESM.xlsx-110RBPs-Unnamed_0; 41467_2026_77614_MOESM9_ESM.xlsx-Fig_2B-2E-Fig_2B-E_CircRNA_amount_back-splicing_efficiency_and_translation_efficiency_TE_and_standard_deviation_SD_for_the_110_RBPs

Genes (1420): A1CF, AAR2, AARS1, AARS2, AARSD1, ABCE1, ABCF1, ABT1, ACIN1, ACO1, ADAD1, ADAD2, ADAR, ADARB1, ADARB2, ADAT1, ADAT2, ADAT3, AEN, AFF1, AFF2, AFF3, AFF4, AGFG1, AGO1, AGO2, AGO3, AGO4, AIMP1, AIMP2, AKAP1, AKAP17A, AKAP8, AKAP8L, ALKBH1, ALKBH5, ALKBH8, ALYREF, ANG, ANGEL1, ANGEL2, ANKHD1, ANKRD17, APEX1, API5, APOBEC1, APOBEC2, APOBEC3F, APOBEC3G, APOBEC3H, APOBEC4, APTX, AQR, ARHGEF28, ARL6IP4, ASCC1, ASH1L, ATXN1, ATXN1L, ATXN2, ATXN2L, AUH, AZGP1, BARD1, BAZ2A, BAZ2B, BCDIN3D, BCLAF1, BCLAF3, BICC1, BMS1, BOLL, BOP1, BRCA1, BRIX1, BUD13, BYSL, BZW1, BZW2, C11orf68, C1D, C1QBP, C2orf15, CACTIN, CALR, CALR3, CANX, CAPRIN1, CAPRIN2, CARHSP1, CARS1, CARS2, CASC3, CAVIN1, CCAR1, CCAR2, CCDC59, CCDC86, CCNT1, CCNT2, CD2BP2, CDC40, CDC5L, CDK5RAP1, CDK9, CEBPZ, CELF1, CELF2, CELF3, CELF4, CELF5, CELF6, CHERP, CHTOP, CIRBP, CLASRP, CLK1, CLK2, CLK3, CLK4, CLP1, CMSS1, CMTR1, CMTR2, CNBP, CNOT1, CNOT10, CNOT11, CNOT2, CNOT3, CNOT4, CNOT6, CNOT6L, CNOT7, CNOT8, CNP, CPEB1, CPEB2, CPEB3, CPEB4, CPSF1, CPSF2, CPSF3, CPSF4, CPSF4L, CPSF6, CPSF7, CRNKL1, CRYZ, CSDC2, CSDE1, CSTF1, CSTF2, CSTF2T, CSTF3, CTIF, CTU1, CTU2, CWC15, CWC22, CWC25, CWC27, CWF19L1, CWF19L2, DALRD3, DAP3, DARS1, DARS2, DAZ1, DAZ2, DAZ3, DAZ4, DAZAP1, DBR1, DCAF13, DCP1A, DCP1B, DCP2, DCPS, DDX1, DDX10, DDX18, DDX19A, DDX19B, DDX20, DDX25, DDX28, DDX31, DDX39A, DDX39B, DDX3Y, DDX4, DDX41, DDX42, DDX43, DDX47, DDX49, DDX51, DDX52, DDX53, DDX54, DDX55, DDX56, DDX59, DDX60, DDX60L, DEK, DENR, DGCR8, DHX15, DHX16, DHX30, DHX32, DHX33, DHX34, DHX35, DHX36, DHX37, DHX38, DHX40, DHX57, DHX58, DHX8, DHX9, DICER1, DIMT1, DIS3, DIS3L, DIS3L2, DNAAF2, DNAAF6, DNAJC17, DNAJC21, DND1, DNMT1, DNMT3B, DNTTIP2, DQX1, DRG1, DRG2, DROSHA, DUS1L, DUS2, DUS3L, DUS4L, DUSP11, DXO, DYNC1H1, DYNLL1, DZIP1, DZIP1L, DZIP3, EARS2, EBNA1BP2, EDC3, EDC4, EED, EEF1A1, EEF1A2, EEF1AKMT2, EEF1B2, EEF1D, EEF1E1, EEF2K, EEFSEC, EIF1AD, EIF1AX, EIF1AY, EIF1B, EIF2A, EIF2AK1, EIF2AK2, EIF2AK3, EIF2AK4, EIF2B1, EIF2B2, EIF2B3, EIF2B4, EIF2B5, EIF2D, EIF2S1, EIF2S2, EIF2S3, EIF3A, EIF3B, EIF3C, EIF3CL, EIF3E, EIF3G, EIF3H, EIF3I, EIF3J, EIF3K, EIF3L, EIF3M, EIF4E1B, EIF4E2, EIF4E3, EIF4ENIF1, EIF4G3, EIF5A, EIF5A2, EIF5AL1, ELAC1, ELAC2, ELAVL1, ELAVL2, ELAVL3, ELAVL4, EMG1, ENDOG, ENDOU, ENDOV, ENOX1, ENOX2, EPRS1, ERAL1, ERI1, ERI2, ERI3, ERN1, ERN2, ESF1, ESRP1, ESRP2, ESS2, EWSR1, EXO1, EXOG, EXOSC1, EXOSC10, EXOSC2, EXOSC3, EXOSC4, EXOSC5, EXOSC6, EXOSC7, EXOSC8, EXOSC9, EZH2, FAM120A, FAM120B, FAM120C, FARS2, FARSA, FARSB, FASTK, FASTKD1, FASTKD2, FASTKD3, FASTKD4, FASTKD5, FAU, FBL, FBLL1, FBXO17, FCF1, FDXACB1, FIP1L1, FMR1, FRG1, FTO, FTSJ1, FTSJ3, FUBP1, FUBP3, FXR2, FYTTD1, G3BP1, G3BP2, GAPDH, GAR1, GATB, GATC, GCFC2, GEMIN2, GEMIN4, GEMIN5, GEMIN6, GEMIN7, GEMIN8, GFM1, GFM2, GLE1, GNL1, GPATCH1, GPATCH4, GPATCH8, GPKOW, GRSF1, GRWD1, GSPT1, GSPT2, GTF2F1, GTF3A, GTPBP1, GTPBP10, GTPBP2, GTPBP3, GUF1, HABP4, HARS1, HARS2, HBS1L, HDLBP, HEATR1, HELZ, HELZ2, HENMT1, HEXIM1, HEXIM2, HINT3, HNRNPA0, HNRNPA1, HNRNPA1L2, HNRNPA2B1, HNRNPAB, HNRNPCL1, HNRNPDL, HNRNPH2, HNRNPH3, HNRNPL, HNRNPLL, HNRNPR, HNRNPUL2, HTATSF1, IARS1, IARS2, IFIH1, IFIT1, IFIT1B, IFIT2, IFIT3, IFIT5, IGF2BP2, IGHMBP2, ILF2, IMP3, IMP4, INTS1, INTS10, INTS11, INTS12, INTS2, INTS3, INTS4, INTS5, INTS6, INTS6L, INTS7, INTS8, INTS9, IPO11, IPO13, IPO4, IPO5, IPO7, IPO8, IPO9, IREB2, ISG20, ISG20L2, ISY1, JAKMIP1, KARS1, KAT8, KGD4, KHDC1, KHDC1L, KHDRBS1, KHDRBS2, KHDRBS3, KHNYN, KHSRP, KIN, KPNB1, KRR1, L1TD1, LARP1B, LARP6, LARS1, LARS2, LAS1L, LCMT2, LENG9, LIN28B, LONP1, LRPPRC, LRRC47, LRRFIP1, LRRFIP2, LSG1, LSM1, LSM10, LSM11, LSM12, LSM14A, LSM14B, LSM2, LSM3, LSM4, LSM5, LSM6, LSM7, LUC7L, LUC7L2, LUC7L3, LUZP4, MAEL, MAGOH, MAGOHB, MAK16, MARF1, MARS2, MATR3, MAZ, MBNL1, MBNL2, MBNL3, MCTS1, MECP2, MEPCE, METTL1, METTL14, METTL25B, METTL2A, METTL2B, METTL3, METTL5, MEX3A, MEX3B, MEX3C, MEX3D, MIF4GD, MKRN1, MKRN2, MKRN3, MOV10, MOV10L1, MPHOSPH10, MPHOSPH6, MRM1, MRM2, MRM3, MRPL1, MRPL10, MRPL11, MRPL12, MRPL13, MRPL14, MRPL15, MRPL16, MRPL17, MRPL18, MRPL19, MRPL2, MRPL20, MRPL21, MRPL22, MRPL23, MRPL24, MRPL27, MRPL28, MRPL3, MRPL30, MRPL32, MRPL33, MRPL34, MRPL35, MRPL36, MRPL37, MRPL38, MRPL39, MRPL4, MRPL40, MRPL41, MRPL42, MRPL43, MRPL44, MRPL45, MRPL46, MRPL47, MRPL48, MRPL49, MRPL50, MRPL51, MRPL52, MRPL53, MRPL54, MRPL55, MRPL57, MRPL58, MRPL9, MRPS10, MRPS11, MRPS12, MRPS14, MRPS15, MRPS16, MRPS17, MRPS18A, MRPS18B, MRPS18C, MRPS2, MRPS21, MRPS22, MRPS23, MRPS24, MRPS25, MRPS26, MRPS27, MRPS28, MRPS30, MRPS31, MRPS33, MRPS34, MRPS35, MRPS5, MRPS6, MRPS7, MRPS9, MRRF, MRTO4, MSI1, MSI2, MSL3, MTERF4, MTFMT, MTG1, MTHFSD, MTIF2, MTIF3, MTO1, MTPAP, MTRF1, MTRF1L, MTRFR, MVP, MYEF2, N4BP1, NAA38, NAF1, NANOS1, NANOS2, NANOS3, NARS1, NARS2, NCBP1, NCBP2, NCBP2L, NCBP3, NELFE, NFX1, NGDN, NHP2, NIFK, NIP7, NKRF, NOA1, NOB1, NOC2L, NOC3L, NOC4L, NOCT, NOL10, NOL11, NOL12, NOL3, NOL6, NOL7, NOL8, NOL9, NOLC1, NOM1, NONO, NOP10, NOP14, NOP16, NOP2, NOP53, NOP56, NOP58, NOP9, NOVA1, NOVA2, NPM1, NPM2, NPM3, NR0B1, NSA2, NSRP1, NSUN2, NSUN3, NSUN4, NSUN5, NSUN6, NSUN7, NUDT16, NUDT16L1, NUDT21, NUFIP1, NUFIP2, NUP153, NUP42, NUTF2, NXF1, NXF2, NXF2B, NXF3, NXT1, NXT2, NYNRIN, OAS1, OAS2, OAS3, OASL, PABPC1L, PABPC1L2A, PABPC1L2B, PABPC3, PABPC4L, PABPC5, PABPN1, PABPN1L, PAIP1, PAIP2, PAIP2B, PAN2, PAN3, PAPOLA, PAPOLB, PAPOLG, PARK7, PARN, PARP1, PARP12, PARP4, PARS2, PATL1, PATL2, PCBP3, PCBP4, PCF11, PDCD11, PDCD4, PDCD7, PDE12, PEG10, PELO, PHAX, PHF5A, PHRF1, PIH1D1, PIH1D2, PIN4, PINX1, PIWIL1, PIWIL2, PIWIL3, PIWIL4, PLD6, PLRG1, PNLDC1, PNN, PNO1, PNPT1, PNRC2, POLDIP3, POLR1E, POLR1G, POLR2A, POLR2B, POLR2D, POLR2E, POLR2F, POLR2G, POLR2H, POLR2I, POLR2J, POLR2J2, POLR2J3, POLR2K, POLR2L, POLRMT, POP1, POP4, POP5, POP7, PPAN, PPARGC1A, PPARGC1B, PPIE, PPIH, PPIL3, PPIL4, PPP1R10, PPP1R8, PPRC1, PPWD1, PQBP1, PRDX1, PRIM1, PRKDC, PRKRA, PRORP, PRP4K, PRPF18, PRPF19, PRPF3, PRPF38A, PRPF38B, PRPF39, PRPF4, PRPF40A, PRPF40B, PRPF6, PRPF8, PRR3, PSIP1, PSMA1, PSMA6, PSPC1, PSTK, PTBP2, PTBP3, PTCD1, PTCD2, PTCD3, PTGES3, PTGES3L-AARSD1, PTRH1, PTRH2, PTRHD1, PUM1, PUM2, PUM3, PURA, PURB, PURG, PUS1, PUS10, PUS3, PUS7, PUS7L, PUSL1, PWP2, PYM1, QKI, QRSL1, QTRT1, QTRT2, R3HCC1, R3HCC1L, R3HDM1, R3HDM2, RAE1, RALY, RALYL, RAMAC, RAN, RANBP17, RANBP2, RANBP6, RARS1, RARS2, RAVER1, RAVER2, RBBP6, RBFOX1, RBFOX2, RBFOX3, RBM11, RBM12, RBM12B, RBM14, RBM15, RBM15B, RBM18, RBM19, RBM20, RBM22, RBM23, RBM24, RBM25, RBM26, RBM27, RBM3, RBM33, RBM38, RBM39, RBM41, RBM42, RBM43, RBM44, RBM45, RBM46, RBM47, RBM48, RBM4B, RBM6, RBM7, RBM8A, RBMS1, RBMS2, RBMS3, RBMX, RBMX2, RBMXL1, RBMXL2, RBMXL3, RBMY1A1, RBMY1B, RBMY1D, RBMY1E, RBMY1F, RBMY1J, RBPMS, RBPMS2, RC3H1, RC3H2, RCL1, RDM1, REPIN1, REXO1, REXO2, REXO4, RIDA, RIGI, RIOK1, RIOK2, RIOK3, RNASE1, RNASE10, RNASE11, RNASE12, RNASE13, RNASE2, RNASE3, RNASE4, RNASE6, RNASE7, RNASE8, RNASE9, RNASEH1, RNASEH2A, RNASEH2B, RNASEH2C, RNASEK, RNASEL, RNASET2, RNF113A, RNF113B, RNF17, RNGTT, RNH1, RNMT, RNPC3, RNPS1, RO60, RP9, RPF1, RPF2, RPL10, RPL10A, RPL10L, RPL12, RPL13, RPL14, RPL15, RPL17, RPL18A, RPL19, RPL21, RPL22L1, RPL23, RPL23A, RPL24, RPL26L1, RPL27, RPL27A, RPL28, RPL29, RPL3, RPL30, RPL31, RPL32, RPL34, RPL35, RPL35A, RPL36, RPL36A, RPL36AL, RPL37, RPL37A, RPL39, RPL39L, RPL3L, RPL4, RPL41, RPL6, RPL7, RPL7A, RPL7L1, RPL8, RPL9, RPLP0, RPLP1, RPLP2, RPP14, RPP21, RPP25, RPP25L, RPP30, RPP38, RPP40, RPS10, RPS11, RPS12, RPS13, RPS14, RPS15A, RPS16, RPS17, RPS18, RPS19BP1, RPS21, RPS23, RPS24, RPS25, RPS26, RPS27A, RPS27L, RPS28, RPS29, RPS3, RPS3A, RPS4X, RPS4Y1, RPS4Y2, RPS5, RPS7, RPS8, RPS9, RPUSD1, RPUSD2, RPUSD3, RPUSD4, RRBP1, RRP1, RRP12, RRP15, RRP1B, RRP36, RRP7A, RRP8, RRP9, RRS1, RSL1D1, RSL24D1, RSRC1, RTCA, RTCB, RTF1, RTL3, RUVBL1, RUVBL2, SAFB, SAFB2, SAMD4A, SAMD4B, SAMHD1, SAP18, SARNP, SARS2, SART1, SART3, SBDS, SCAF1, SCAF11, SCAF4, SCAF8, SECISBP2, SECISBP2L, SEPSECS, SERBP1, SETD1A, SETD1B, SETD7, SETX, SF1, SF3A1, SF3A2, SF3A3, SF3B1, SF3B4, SF3B5, SF3B6, SFPQ, SFSWAP, SHQ1, SIDT1, SIDT2, SKIC2, SKIC8, SLBP, SLC4A1AP, SLIRP, SLTM, SLU7, SMAD1, SMAD2, SMAD3, SMAD4, SMAD5, SMAD6, SMAD7, SMAD9, SMG1, SMG5, SMG6, SMG7, SMG8, SMG9, SMN1, SMN2, SMNDC1, SND1, SNIP1, SNRNP200, SNRNP25, SNRNP27, SNRNP35, SNRNP48, SNRPA, SNRPA1, SNRPB, SNRPB2, SNRPC, SNRPD1, SNRPD2, SNRPD3, SNRPF, SNRPG, SNRPN, SNU13, SNUPN, SNW1, SON, SPATS2, SPATS2L, SPEN, SPOUT1, SRA1, SRBD1, SREK1, SRFBP1, SRP14, SRP19, SRP54, SRP68, SRP72, SRP9, SRPK2, SRPRA, SRRM2, SRRM3, SRRM4, SRRT, SRSF10, SRSF12, SRSF2, SRSF4, SRSF6, SRSF7, SRSF8, SRSF9, SSU72, STAU1, STAU2, STN1, STRAP, STRBP, SUB1, SUGP1, SUGP2, SUPT4H1, SUPT5H, SUPT6H, SUPV3L1, SURF6, SUZ12, SWT1, SYF2, SYMPK, SYNCRIP, TAF15, TAF9, TARBP1, TARDBP, TARS1, TARS2, TARS3, TBL3, TCERG1, TCOF1, TDRD1, TDRD10, TDRD12, TDRD15, TDRD3, TDRD5, TDRD6, TDRD7, TDRD9, TDRKH, TEFM, TENT2, TENT4A, TENT4B, TENT5A, TEP1, TERT, TEX13A, TFAM, TFB1M, TFB2M, TFIP11, TGS1, THG1L, THOC1, THOC2, THOC3, THOC5, THOC6, THOC7, THRAP3, THUMPD1, THUMPD2, THUMPD3, TIA1, TIAL1, TIPARP, TLR3, TLR7, TLR8, TNPO1, TNPO2, TNPO3, TNRC6A, TNRC6B, TNRC6C, TOE1, TOP1, TOP3B, TPR, TRA2A, TRA2B, TRDMT1, TRIM21, TRIM25, TRIM56, TRIT1, TRMT1, TRMT10A, TRMT10B, TRMT10C, TRMT11, TRMT112, TRMT13, TRMT2A, TRMT2B, TRMT44, TRMT5, TRMT6, TRMT61A, TRMT61B, TRMU, TRNAU1AP, TRNT1, TRPT1, TRUB1, TRUB2, TSEN15, TSEN2, TSEN34, TSEN54, TSFM, TSLIG3A, TSLIG3B, TSLIG3C, TSN, TSNAX, TSR1, TSR2, TSR3, TST, TTF2, TUFM, TUT1, TUT4, TUT7, TXNL4A, TXNL4B, TYW1, TYW2, TYW3, TYW5, U2AF1L4, U2SURP, UBA1, UBA52, UBAP2, UBAP2L, UBTF, UHMK1, UNK, UNKL, UPF1, UPF2, UPF3A, UPF3B, URB1, URB2, URM1, USB1, USP10, USP39, UTP11, UTP14A, UTP14C, UTP15, UTP18, UTP20, UTP23, UTP3, UTP6, VARS1, VARS2, WARS1, WARS2, WBP4, WDR12, WDR3, WDR36, WDR4, WDR43, WDR46, WDR5, WDR83, WRAP53, XAB2, XPO1, XPO4, XPO5, XPO6, XPO7, XPOT, XRCC6, XRN1, XRN2, YARS1, YARS2, YBX2, YRDC, YTHDC1, YTHDC2, ZC3H10, ZC3H11A, ZC3H12A, ZC3H12B, ZC3H12C, ZC3H12D, ZC3H13, ZC3H14, ZC3H15, ZC3H18, ZC3H3, ZC3H4, ZC3H6, ZC3H7A, ZC3H7B, ZC3H8, ZC3HAV1, ZC3HAV1L, ZC3HC1, ZCCHC13, ZCCHC14, ZCCHC17, ZCCHC2, ZCCHC24, ZCCHC3, ZCCHC7, ZCCHC8, ZCCHC9, ZCRB1, ZFC3H1, ZFP36, ZFP36L1, ZFP36L2, ZFR, ZFR2, ZGPAT, ZMAT2, ZMAT3, ZMAT5, ZNF106, ZNF239, ZNF326, ZNF346, ZNF385A, ZNF473, ZNF579, ZNF598, ZNF622, ZNF638, ZNF768, ZNFX1, ZNHIT6, ZRANB2, ZRSR2
Column: 41467_2026_77614_MOESM5_ESM.xlsx-Sheet1-Unnamed_0; 41467_2026_77614_MOESM9_ESM.xlsx-Fig_5D-Fig_5D_Prediction_of_1537_reported_RBPs_excluding_the_110_previous_RBPs_for_activities_in_promoting_circRNA_translation

Genes (67): DDX17, DDX21, DDX24, DDX27, DDX3X, DDX46, DDX5, DDX50, DHX29, DKC1, EEF1G, EEF2, EFTUD2, EIF1, EIF3D, EIF4A1, EIF4A2, EIF4A3, EIF4B, EIF4E, EIF4G1, EIF4G2, EIF5B, EIF6, ETF1, FUS, FXR1, GNL2, GNL3, GTPBP4, HNRNPK, HNRNPM, HNRNPUL1, IGF2BP3, LARP4, LARP4B, LARP7, MTREX, NAT10, NMD3, NUCLEOLIN, PA2G4, PES1, PTBP1, RACK1, RBM10, RBM17, RBM28, RBM34, RBM5, RPL11, RPL13A, RPL18, RPL26, RPL38, RPL5, RPS15, RPS2, RPS6, RPSA, SF3B2, SF3B3, SNRNP40, SRRM1, SRSF1, SRSF11, U2AF1
Column: 41467_2026_77614_MOESM9_ESM.xlsx-Fig_2F-Fig_2F_The_activators_clustered_and_analyzed_using_STRING_database; 41467_2026_77614_MOESM9_ESM.xlsx-Fig_2F-Unnamed_1

Genes (18): DDX3X, DKC1, EFTUD2, EIF3D, FUS, HNRNPC, HNRNPK, HNRNPM, HNRNPUL1, ILF3, LARP4, LARP7, PCBP1, PCBP2, PTBP1, RBM5, SSB, U2AF1
Column: 41467_2026_77614_MOESM9_ESM.xlsx-Fig_3B-Fig_3B_HepG2_eCLIP_peak_read-depth_across_the_meta-transcript_raw

Genes (18): DDX3X, DKC1, EFTUD2, EIF3D, FUS, GRSF1, HNRNPC, HNRNPK, HNRNPM, IGF2BP3, ILF3, LARP4, LARP7, PCBP1, PCBP2, PTBP1, SRSF1, U2AF1
Column: 41467_2026_77614_MOESM9_ESM.xlsx-Fig_3C-Fig_3C_Overlap_region_of_IRESes_with_eCLIP_peaks_in_different_RBPs; 41467_2026_77614_MOESM9_ESM.xlsx-Fig_3C-Unnamed_3

Genes (105): CNOT9, DAZL, DDX17, DDX21, DDX23, DDX24, DDX27, DDX3X, DDX46, DDX5, DDX50, DDX6, DHX29, DKC1, EEF1G, EEF2, EFTUD2, EIF1, EIF3D, EIF4A1, EIF4A2, EIF4A3, EIF4B, EIF4E, EIF4G1, EIF4G2, EIF4H, EIF5, EIF5B, EIF6, ETF1, FUS, FXR1, GNL2, GNL3, GNL3L, GTPBP4, HNRNPA3, HNRNPC, HNRNPD, HNRNPF, HNRNPH1, HNRNPK, HNRNPM, HNRNPU, HNRNPUL1, IGF2BP1, IGF2BP3, ILF3, LARP1, LARP4, LARP4B, LARP7, LIN28A, MTREX, NAT10, NMD3, NUCLEOLIN, PA2G4, PABPC1, PABPC4, PCBP1, PCBP2, PES1, PRPF31, PTBP1, PUF60, RACK1, RBM10, RBM17, RBM28, RBM34, RBM4, RBM5, RPL11, RPL13A, RPL18, RPL22, RPL26, RPL38, RPL5, RPS15, RPS19, RPS2, RPS20, RPS27, RPS6, RPSA, SF3B2, SF3B3, SNRNP40, SNRNP70, SNRPE, SRRM1, SRSF1, SRSF11, SRSF3, SRSF5, SSB, TARBP2, TRIM71, TRMT1L, U2AF1, U2AF2, YBX1
Column: 41467_2026_77614_MOESM9_ESM.xlsx-Fig_5B-Fig_5B_Translation_regulatory_activities_for_tested_RBPs_using_sPLS-DA

Genes (8): DEK, EIF3J, LSM4, PAIP2B, POLR2H, SAP18, SNRPD1, TRA2B
Column: 41467_2026_77614_MOESM9_ESM.xlsx-Fig_5E-Fig_5E_Experimental_evaluation_of_the_ML-predicted_activators_in_HEK_293T_cells

Genes (15): DDX6, EIF3D, EIF4G2, FXR1, HNRNPUL1, LARP7, NMD3, PA2G4, PTBP1, RACK1, RPL11, RPL22, RPS19, SNRPE, SRRM1
Column: 41467_2026_77614_MOESM9_ESM.xlsx-Fig_S3B-Fig_S3B_Translation_activity_for_tested_RBPs_in_bicistronic_reporter

Genes (68): DDX17, DDX21, DDX24, DDX27, DDX3X, DDX46, DDX5, DDX50, DHX29, DKC1, EEF1G, EEF2, EFTUD2, EIF1, EIF3D, EIF4A1, EIF4A2, EIF4A3, EIF4B, EIF4E, EIF4G1, EIF4G2, EIF5B, EIF6, ETF1, FUS, FXR1, GNL2, GNL3, GTPBP4, HNRNPK, HNRNPM, HNRNPUL1, IGF2BP3, LARP4, LARP4B, LARP7, MTREX, NAT10, NMD3, NUCLEOLIN, PA2G4, PES1, PTBP1, RACK1, RBM10, RBM17, RBM28, RBM34, RBM5, RPL11, RPL13A, RPL18, RPL26, RPL38, RPL5, RPS15, RPS2, RPS6, RPSA, SF3B2, SF3B3, SNRNP40, SRRM1, SRSF1, SRSF11, TRMT1L, U2AF1
Column: 41467_2026_77614_MOESM9_ESM.xlsx-Fig_S3C-Fig_S3C_Uniprot_localization_among_68_identified_activators; 41467_2026_77614_MOESM9_ESM.xlsx-Fig_S5A-Fig_S5A_Structured_domains_annotated_in_the_Uniprot_database_among_68_identified_activators

Genes (46): ANXA2, APP, BANP, CELF1, CSDE1, DHX9, EIF3A, EIF4A1, EIF4EBP1, EIF4G1, EIF4G2, EIF5B, ELAVL1, FUBP3, FUS, GRSF1, HNRNPA1, HNRNPC, HNRNPD, HNRNPDL, HNRNPH2, HNRNPK, HNRNPM, HNRNPR, ILF2, ILF3, MDM4, NONO, NUCLEOLIN, PA2G4, PCBP1, PCBP2, PINK1, PTBP1, PTBP2, RACK1, RPL10A, RPL11, RPL26, RPL38, RPS19, RPS25, SFPQ, SSB, SYNCRIP, YBX1
Column: 41467_2026_77614_MOESM9_ESM.xlsx-Fig_S4A-Fig_S4A_Protein-protein_interaction_network_of_55_reported_ITAFs_using_STRING

Genes (48): ANXA2, APP, CELF1, DHX9, EEF1A2, EIF3A, EIF4A1, EIF4EBP1, EIF4G1, EIF4G2, EIF5B, ELAVL1, FTH1, FUBP3, FUS, GEMIN5, GRSF1, HNRNPA1, HNRNPC, HNRNPD, HNRNPH2, HNRNPK, HNRNPL, HNRNPM, HNRNPR, ILF2, ILF3, MDM2, MDM4, NONO, NUCLEOLIN, PA2G4, PCBP1, PCBP2, PDCD4, PINK1, PTBP1, PTBP2, RACK1, RPL10A, RPL11, RPL26, RPL38, RPS25, SFPQ, SSB, SYNCRIP, YBX1
Column: 41467_2026_77614_MOESM9_ESM.xlsx-Fig_S4A-Unnamed_1

Genes (20): DDX21, DDX24, DDX3X, EFTUD2, EIF4G2, FUS, FXR1, GNL3, HNRNPC, HNRNPK, HNRNPM, HNRNPUL1, ILF3, LARP4, LARP7, PCBP1, PTBP1, SRSF1, SSB, U2AF1
Column: 41467_2026_77614_MOESM9_ESM.xlsx-Fig_S4B-Fig_S4B_K562_eCLIP_peak_read-depth_across_the_meta-transcript_raw

Paper: PMC13736907
